Source: Rummagene, which extracts columns of genes from supplementary tables. Genes are given as human symbols even where the study used another organism, and not in the table's order.

Genes (32): ASXL2, ATM, AFDN, BDKRB1, CBLB, CEBPA, ARID1A, BRAF, AK7, CEP43, CHIC2, BCOR, CNTRL, CBL, BCORL1, BCR, CDKN2A, CALR, ANKRD26, CSF1R, CDKN2C, CBFB, CREBBP, CBLC, CDKN1B, AFF1, CDKN2B, AEBP2, ATG2B, CKS1B, ASXL1, BDKRB2
Column: BLOODA_ADV-2025-017980-mmc1.pdf-1-ABL1

Genes (31): FOXN3, DIAPH1, CSNK1A1, ELL, CUX1, ETV6, FLT3, FIP1L1, EGR1, EPAS1, DHX15, FGFR3, GATA1, DLEU7, EZH2, EPOR, CTNNA1, CSMD2, DNMT1, FAT1, FAT4, DDX41, FOXO3, FOXP1, ETNK1, DNMT3A, EGLN1, FBXW7, FGFR1, DEK, EP300
Column: BLOODA_ADV-2025-017980-mmc1.pdf-2-CSF3R

Genes (32): KIT, HOXA11, KMT2C, KMT2E, HRAS, IDH1, KDM6A, IL7R, JAK3, MBD4, KMT2A, GFI1, IL2RG, HMGA2, HOXD11, MAP3K1, KAT6A, HLA-A, IDH2, HNRNPK, GNAS, MAP2K1, HSPA9, HBS1L, GSKIP, GNB1, JARID2, JAK1, JAK2, KRAS, L3MBTL1, HOXD13
Column: BLOODA_ADV-2025-017980-mmc1.pdf-3-GATA2

Genes (32): NRAS, P2RY8, MYC, NSD2, PAX5, NOTCH2, PDE4DIP, NPM1, PDGFRA, MRTFA, PBX1, MLLT1, MSI2, NF1, NUP214, NFE2, PER1, NOTCH1, MYH11, MLLT3, MPL, PDGFRB, PCM1, MYBL2, NSD1, MLLT10, NUP98, PHF6, MYO18A, MNX1, MYB, MLLT11
Column: BLOODA_ADV-2025-017980-mmc1.pdf-4-MECOM

Genes (32): SH2B3, RBBP6, PML, SETDB1, SF3A1, RARA, PTEN, RAD21, PRPF8, SAMD9L, RIT1, PRKG1, SF1, RBM15, SMC1A, RUNX1, RPS14, SETD1B, RRAS, PRDM16, SAMHD1, PTPN11, RUNX1T1, SETBP1, PIGA, RBM22, RPN1, PPM1D, SAMD9, PIK3CD, RB1, SF3B1
Column: BLOODA_ADV-2025-017980-mmc1.pdf-5-PICALM

Genes (27): TCL1A, WT1, TET1, SSBP2, STAG1, U2AF1, TP53, STAG2, STAT5A, ZMYM2, STAT5B, THPO, SUZ12, SOCS3, U2AF2, STAT3, TET2, ZRSR2, SRSF2, SPARC, SOCS2, WWOX, TPO, UBA1, TERT, SYK, VHL
Column: BLOODA_ADV-2025-017980-mmc1.pdf-6-SMC3

Genes (5): NF1, EZH2, TET2, FOXP1, SH2B3
Column: BLOODA_ADV-2025-017980-mmc1.pdf-35-Gene_s

Paper: PMC12828823
